Paper: PMC10320202 (part 1 of 3)
Gene lists read by software from the paper's tables and supplementary files (Rummagene). Names were converted to human gene symbols, whatever the organism studied; row order is not kept.

Column: mmc4.xlsx-Table_S4-Table_S4_Data_used_to_identify_overlapped_genes_inputted_in_the_LASSO_regression_model_related_to_Figure_2
Caption: Table S4. Data used to identify overlapped genes inputted in the LASSO regression model, related to Figure 2
Genes (1656): A1CF, A2M, AADAC, AADACL2, ABCA3, ABCA4, ABCA6, ABCA8, ABCB1, ABCC2, ABCC5, ABCC8, ABCC9, ABCD2, ABCG5, ABCG8, ABI3, ABI3BP, ACKR1, ACKR4, ACOT12, ACSM5, ACTA2, ACTG2, ACTL6B, ACTL8, ACVRL1, ADA2, ADAM11, ADAM12, ADAM19, ADAM7, ADAMDEC1, ADAMTS10, ADAMTS12, ADAMTS14, ADAMTS16, ADAMTS2, ADAMTS4, ADAMTS5, ADAMTS8, ADAMTS9, ADAMTSL2, ADCY8, ADCYAP1, ADGRA2, ADGRD2, ADGRE1, ADGRE2, ADGRE3, ADGRF5, ADGRL4, ADH1B, ADH1C, ADH7, ADIPOQ, ADORA1, ADRA2A, ADRA2B, AEBP1, AFM, AFP, AGER, AGTR1, AGTR2, AHSG, AIF1, AIRE, AKR1B10, AKR1B15, AKR1C1, AKR1C2, AKR1C3, AKR1C4, AKR1C8, ALDH1A1, ALDH3A1, ALKAL1, ALLC, ALOX5, ALOX5AP, ALPK2, AMELY, AMER3, AMN, AMPD1, AMTN, AMZ1, ANGPTL1, ANGPTL2, ANGPTL7, ANKRD1, ANKRD33B, ANKRD40CL, ANKRD55, ANKRD62, ANKRD63, ANKRD66, ANPEP, ANTXR1, ANTXR2, ANXA10, ANXA6, AOC3, AOX1, APBB1IP, APELA, APLNR, APOA1, APOA2, APOBEC1, APOBR, APOC1, APOC2, APOC3, APOE, AQP1, AQP4, AQP9, ARGFX, ARHGAP15, ARHGAP31, ARHGAP6, ARHGEF15, ARHGEF6, ART4, ARTN, ASCL1, ASCL4, ASIC5, ASPA, ASPN, ATP10A, ATP13A5, ATP1A2, ATP1A4, ATP4A, ATP4B, AXL, B3GALT1, B3GALT2, BAAT, BCL2A1, BEX1, BGN, BHLHE22, BHMT, BICC1, BIN2, BIRC3, BIRC7, BLK, BMPER, BNC2, BPI, BRINP3, BRS3, BRSK2, BSND, BTBD16, BTBD19, BTK, BTLA, C10orf62, C10orf71, C10orf90, C11orf21, C11orf87, C11orf96, C11orf97, C13orf42, C16orf54, C1QA, C1QB, C1QC, C1QTNF1, C1QTNF3, C1QTNF7, C1orf162, C2orf72, C3, C3AR1, C3orf22, C3orf80, C4A, C4B, C4BPA, C4orf17, C4orf54, C5AR1, C5orf46, C6, C7, C8B, C8orf34, CA7, CABCOCO1, CABYR, CACNA1B, CACNA1C, CACNG6, CALB1, CALCB, CALD1, CALHM3, CALHM5, CAMK1G, CAMKV, CAPN14, CAPSL, CARTPT, CASKIN1, CASP14, CASQ2, CASS4, CATSPER1, CBLN4, CBR3, CCDC170, CCDC177, CCDC190, CCDC33, CCDC38, CCDC69, CCDC80, CCER1, CCER2, CCL1, CCL11, CCL13, CCL14, CCL18, CCL19, CCL2, CCL23, CCL24, CCL25, CCL5, CCL7, CCL8, CCN1, CCN2, CCN4, CCN5, CCR1, CCR2, CCR4, CCR5, CCR6, CCR7, CCR8, CCRL2, CD14, CD163, CD180, CD19, CD1A, CD1B, CD1E, CD2, CD209, CD22, CD247, CD248, CD27, CD28, CD300A, CD300C, CD300E, CD300LB, CD300LF, CD300LG, CD33, CD37, CD3E, CD3G, CD4, CD40LG, CD5, CD52, CD53, CD5L, CD69, CD70, CD74, CD79A, CD79B, CD80, CD84, CD86, CD8B2, CD93, CDH11, CDH18, CDH22, CDH23, CDH5, CDHR4, CDK15, CDX2, CEACAM20, CEACAM21, CEACAM4, CEL, CELF2, CELF3, CENPVL3, CES1, CFAP107, CFAP141, CFAP221, CFAP299, CFAP54, CFAP95, CGB2, CGB5, CGB8, CGNL1, CHGA, CHGB, CHI3L1, CHI3L2, CHIA, CHIT1, CHN1, CHRDL2, CHRNA6, CHST11, CIBAR2, CIITA, CILP, CILP2, CIMIP1, CLC, CLDN18, CLDN2, CLDN20, CLDN6, CLDN8, CLEC10A, CLEC11A, CLEC17A, CLEC1A, CLEC2A, CLEC4A, CLEC4C, CLEC4D, CLEC4E, CLEC4G, CLEC5A, CLEC6A, CLEC9A, CLIC5, CLMP, CLPSL2, CMKLR1, CNGB1, CNN1, CNNM1, CNPY1, CNR2, CNRIP1, CNTN6, CNTNAP5, COL10A1, COL11A1, COL12A1, COL14A1, COL15A1, COL16A1, COL1A1, COL1A2, COL20A1, COL3A1, COL4A1, COL4A3, COL4A4, COL5A1, COL5A2, COL5A3, COL6A1, COL6A2, COL6A3, COL6A5, COL6A6, COL8A1, COL8A2, COLEC11, COLEC12, COMP, CORIN, COX7B2, CPA2, CPA3, CPB2, CPLX2, CPN1, CPN2, CPNE5, CPNE6, CPS1, CPXM1, CPZ, CR1, CR2, CRB2, CREB3L1, CRHR1, CRHR2, CRIP3, CRISPLD2, CRLF2, CRNN, CRTAC1, CRTAM, CRYBA2, CRYBB3, CSDC2, CSF1R, CSF2, CSF2RA, CSF2RB, CSF3R, CSMD2, CSN1S1, CSN3, CSPG4, CST1, CST7, CST9, CSTL1, CT45A1, CTCFL, CTHRC1, CTLA4, CTNND2, CTSE, CTSK, CTSS, CWH43, CX3CR1, CXCL12, CXCL13, CXCL2, CXCL5, CXCR1, CXCR3, CXCR4, CXCR5, CXCR6, CYBB, CYP1B1, CYP27A1, CYP2B6, CYP4F11, CYP4F2, CYP4F3, CYS1, CYSLTR1, CYTH4, CYTIP, DAAM2, DAB2, DACT1, DACT3, DBX1, DCAF12L1, DCAF12L2, DCAF4L2, DCAF8L1, DCHS1, DCHS2, DCN, DCSTAMP, DDC, DDIT4L, DDR2, DEFA3, DEFA5, DEFA6, DEPP1, DERL3, DES, DHH, DIO2, DIO3, DIPK2B, DIRAS2, DISP3, DKK2, DKK4, DLC1, DLG2, DMBT1, DMRT2, DMRT3, DNAJC5B, DNAJC5G, DNASE2B, DNM3, DNMT3L, DOC2A, DOCK10, DOCK2, DOCK8, DOK2, DOK3, DOK5, DPEP1, DPEP2, DPEP3, DPP10, DPP4, DPPA5, DPT, DRC11L, DTHD1, DYNAP, DYNLT4, DYNLT5, DYSF, EBF2, EBI3, ECM2, ECRG4, EDN3, EDNRA, EFEMP2, ELANE, ELN, EMCN, EMILIN1, EMILIN3, ENG, ENOX1, ENPP2, ENPP3, ENPP6, EPHA5, EPHA8, EPSTI1, EPYC, ESRRB, ESX1, ETS1, EVI2A, EVI2B, EVPLL, EXOC3L4, EZHIP, F11, F13A1, F2, F5, FADS6, FAM107A, FAM180A, FAM20A, FAM216B, FAM228A, FAM237A, FAM78A, FAM81B, FAM9B, FAM9C, FAP, FAT4, FBLN2, FBLN5, FBN1, FBP1, FBXW10, FBXW12, FCAMR, FCAR, FCER1A, FCER1G, FCER2, FCGR1A, FCGR2A, FCGR2B, FCGR3A, FCGR3B, FCMR, FCN1, FCN3, FCRL1, FCRL2, FCRL3, FCRL5, FCRL6, FCRLA, FDCSP, FERMT3, FEV, FEZF1, FFAR3, FGB, FGD2, FGD5, FGF10, FGF16, FGF18, FGF19, FGF5, FGF7, FGF8, FGFBP2, FGG, FGL2, FGR, FHL5, FIBIN, FILIP1, FILIP1L, FLI1, FLT3, FMOD, FN1, FNDC1, FOLR2, FOLR3, FOXB2, FOXC2, FOXG1, FOXH1, FOXI1, FOXL2, FOXL2NB, FOXN4, FOXP3, FPR1, FPR2, FPR3, FRRS1L, FSTL1, FTCD, FTHL17, FUT7, FUT9, G0S2, G6PC1, GABBR2, GABRA4, GABRA5, GABRE, GAD2, GALNT15, GALP, GAPT, GAS1, GAS2L2, GAS7, GASK1B, GAST, GATA4, GC, GCLC, GCSAML, GEM, GFPT2, GFRA1, GGT5, GGTA1, GGTLC1, GHRH, GHSR, GIMAP1, GIMAP2, GIMAP4, GIMAP5, GIMAP6, GIMAP7, GIMAP8, GJA4, GJA5, GKN2, GLT8D2, GLYATL1, GLYATL2, GMFG, GMNC, GNG11, GNG2, GNGT2, GNRH2, GOLGA6L7, GP2, GP5, GPA33, GPAT3, GPC3, GPC6, GPIHBP1, GPM6A, GPR12, GPR132, GPR149, GPR15, GPR171, GPR174, GPR183, GPR25, GPR31, GPR34, GPR37L1, GPR65, GPR68, GPR84, GPR88, GPRIN3, GPSM3, GPX2, GPX6, GRAPL, GREM1, GRIA1, GRIA2, GRIA3, GRIN2A, GSTA1, GSTM2, GSTM3, GSTT4, GSX2, GXYLT2, GYPC, GYPE, GZMK, H2BW1, HABP2, HAND1, HAP1, HAPLN2, HAS1, HAS2, HAVCR2, HBE1, HBQ1, HCN4, HCST, HEPACAM2, HEPH, HEPHL1, HES6, HGF, HHIP, HIC1, HK3, HLA-DMA, HLA-DMB, HLA-DOA, HLA-DPA1, HLA-DPB1, HLA-DQA1, HLA-DQB1, HLA-DQB2, HLA-DRA, HLA-DRB1, HLA-DRB5, HMCN1, HMX1, HMX2, HNF1B, HOGA1, HOXB8, HOXD12, HPD, HPGDS, HPR, HRG, HRH2, HS3ST2, HSD11B1, HSD17B13, HSPB7, HSPG2, HTR1E, HTR2A, HTR3A, HTR3B, HTRA1, HTRA3, ICAM1, ICAM2, ICAM3, ICOS, IFFO1, IFNK, IFNL4, IGDCC4, IGF1, IGFBP7, IGFL2, IGLL1, IGLL5, IGSF21, IGSF6, IHH, IKZF1, IL10, IL10RA, IL12RB1, IL13RA2, IL16, IL17REL, IL19, IL1RAPL2, IL21, IL21R, IL22RA2, IL27, IL2RA, IL2RB, IL2RG, IL33R, IL4I1, IL5RA, IL7R, IL9R, INA, INHBA, INMT, INPP5D, INSYN2B, IQGAP2, IQSEC3, IRAG1, IRF4, IRF8, IRS4, ISLR, ISM1, ITGA1, ITGA11, ITGA8, ITGA9, ITGAL, ITGAM, ITGAX, ITGB2, ITGB3, ITGB7, ITGBL1, ITIH5, ITK, JAK3, JAKMIP2, JAKMIP3, JAM2, JAML, JCAD, JCHAIN, JPH2, JSRP1, KANK4, KCNA2, KCNA3, KCNA4, KCNC2, KCND2, KCNE1, KCNH8, KCNJ11, KCNJ3, KCNJ5, KCNJ6, KCNJ8, KCNK2, KCNMB1, KCNN3, KCNV1, KEL, KERA, KHDC1L, KIAA0319, KIAA1755, KIF26B, KLF17, KLF2, KLHL31, KLHL6, KLK15, KLK3, KLRB1, KLRC2, KMO, KREMEN2, KRT13, KRT2, KRT20, KRT24, KRT3, KRT31, KRT33A, KRT4, KRT40, KRT74, KRT77, KRTAP19-1, KRTAP2-3, KRTAP3-2, KRTAP5-10, KRTAP5-6, KRTAP5-7, KRTAP5-8, KRTAP5-9, LAIR1, LAMA2, LAMA4, LAMP5, LAPTM5, LAT2, LAX1, LCN15, LCN6, LCNL1, LCP1, LCP2, LCT, LDB2, LECT2, LELP1, LENEP, LGALS1, LGI1, LGI2, LHX8, LILRA1, LILRA2, LILRA4, LILRA5, LILRA6, LILRB1, LILRB2, LILRB3, LILRB4, LILRB5, LIPC, LMO1, LMOD1, LOC101929773, LOX, LOXL2, LPAR4, LPL, LPXN, LRP1B, LRRC15, LRRC17, LRRC18, LRRC2, LRRC25, LRRC32, LRRC4, LRRC55, LRRK2, LRRN3, LRRN4, LRRN4CL, LRRTM1, LRRTM3, LSAMP, LST1, LTB, LTBP2, LTF, LUM, LUZP4, LY6G6F, LY86, LY9, LYVE1, LYZ, MAGEA2, MAMDC2, MAP1LC3C, MARCO, MAS1, MAS1L, MATN3, MCEMP1, MCHR1, MEDAG, MEF2C, MEFV, MEI1, MEI4, MEIKIN, MEOX2, MFAP4, MFAP5, MGAM2, MIA, MICAL2, MILR1, MITF, MLXIPL, MMD2, MMP1, MMP11, MMP13, MMP16, MMP19, MMP2, MMP3, MMP7, MMP8, MMP9, MMRN1, MNDA, MORC1, MOXD1, MPEG1, MPPED1, MRC1, MRGPRF, MROH2B, MROH9, MS4A1, MS4A14, MS4A15, MS4A2, MS4A3, MS4A4A, MS4A6A, MS4A7, MSR1, MSRB3, MT4, MUC20, MUCL3, MXRA5, MXRA8, MYBPC2, MYBPH, MYCL, MYCT1, MYL3, MYL9, MYMK, MYO1F, MYOCD, MYOD1, MZB1, NAA11, NAIP, NALCN, NALF2, NAPSA, NAV3, NCAM1, NCAM2, NCF1, NCF4, NCKAP1L, NCR1, NDNF, NECAB2, NEFH, NEFM, NEGR1, NELL1, NETO1, NEUROD1, NEUROD2, NEUROD4, NEUROG1, NEXN, NFAM1, NFATC2, NIBAN3, NID2, NKAIN2, NKX1-2, NKX2-2, NKX2-4, NKX2-6, NKX6-3, NLRP12, NLRP3, NME5, NMRK2, NNMT, NOS1, NOS2, NOX4, NPHS1, NPIPB13, NPR1, NPSR1, NPY4R, NPY4R2, NQO1, NR0B1, NR2E1, NR4A3, NR5A1, NTM, NTS, NTSR1, NTSR2, NUGGC, NUPR2, NXPE1, NXPE4, OBP2A, OBP2B, OCSTAMP, ODAM, OGDHL, OGN, OLFML1, OLFML2B, OLFML3, OLIG3, OLR1, OMD, ONECUT3, OPN4, OR10AC1, OR10S1, OR11H6, OR2B6, OR4C6, OR51B4, OR51B5, OR51Q1, OR5M11, OR6C2, OR6C70, OR7A5, ORM2, OSCAR, OSGIN1, OSM, OTOG, OTOP3, OTX2, P2RX1, P2RX7, P2RY10, P2RY12, P2RY13, P2RY8, P4HA3, PABPC5, PADI1, PAEP, PAGE2, PAGE4, PAGE5, PAH, PAK3, PALM2AKAP2, PANX2, PANX3, PARM1, PARP15, PCARE, PCDH12, PCDHGA12, PCK1, PCOLCE, PDE1A, PDE1B, PDE3A, PDGFRA, PDGFRB, PDGFRL, PDK4, PDLIM3, PDX1, PDZRN3, PDZRN4, PEAK3, PEBP4, PECAM1, PGC, PGR, PHOX2B, PIEZO2, PIGR, PIK3CG, PIK3R5, PIK3R6, PILRA, PIM2, PIRT, PKD1L2, PLA1A, PLA2G1B, PLA2G5, PLA2G7, PLAAT1, PLCL2, PLCXD3, PLEK, PLEKHD1, PLN, PLPP4, PLPP7, PLPPR4, PLSCR5, PLXDC2, PLXNA4, PLXNC1, PMP22, PNMA2, PNMA5, PNMT, PNOC, PODN, PODNL1, POSTN, POTEH, POU2AF2, POU2F2, POU3F2, POU3F3, POU3F4, PPBP, PPFIA2, PPP1R16B, PPP1R27, PRAC2, PRAM1, PRAP1, PRDM12, PRDM14, PRDM6, PRDM7, PRELP, PRG4, PRKCB, PRKG1, PRLHR, PRND, PRRT4, PRRX1, PRSS38, PRSS56, PTAFR, PTCRA, PTGDR, PTGDS, PTGER2, PTGER3, PTGFR, PTGIR, PTGIS, PTGR1, PTH1R, PTPN22, PTPRC, PTPRT, PTX3, PVALEF, PXDNL, PYHIN1, PZP, R3HDML, RAB6B, RAI2, RALYL, RAPGEFL1, RAPSN, RARRES2, RASGRF1, RASGRF2, RASGRP2, RASGRP4, RASL12, RASSF2, RBFOX1, RCAN2, RCN3, RCSD1, RDH8, REDIC1, REM1, RETN, RFLNA, RFTN1, RFX4, RGS1, RGS16, RGS18, RGS4, RGS6, RHOH, RHOJ, RIPPLY2, RIPPLY3, RNASE1, RNASE2, RNASE6, RND2, ROR1, RRAD, RS1, RSAD2, RSPH6A, RSPO1, RSPO2, RSPO3, RTL1, RTL3, RTN1, RTP3, RUBCNL, RUNDC3A, RUNX1T1, RXFP3, S1PR1, S1PR4, SAA2, SAGE1, SAMD7, SAMSN1, SASH3, SCARA5, SCARF1, SCARF2, SCGB2A2, SCGB3A1, SCIMP, SCML4, SCN10A, SCN2B, SCN7A, SCRG1, SCRT2, SCT, SELE, SELENOV, SELL, SELP, SELPLG, SEMA5A, SEMA6B, SEMG1, SEPTIN12, SERPINA1, SERPINA12, SERPINB11, SERPING1, SERTM2, SEZ6, SFRP2, SFRP4, SFTA2, SFTPA1, SFTPC, SFTPD, SGCA, SGCD, SGCZ, SGIP1, SH2B3, SH2D1A, SHCBP1L, SHH, SHISA9, SHISAL1, SHISAL2B, SI, SIGLEC1, SIGLEC10, SIGLEC11, SIGLEC12, SIGLEC14, SIGLEC5, SIGLEC6, SIGLEC7, SIGLEC8, SIGLEC9, SIRPB1, SIRPB2, SIRPD, SIRPG, SIX3, SIX6, SKOR2, SLA, SLA2, SLAMF1, SLAMF6, SLAMF7, SLAMF8, SLC11A1, SLC16A12, SLC1A7, SLC22A2, SLC22A7, SLC24A2, SLC30A3, SLC34A2, SLC35G1, SLC35G3, SLC38A11, SLC39A12, SLC39A8, SLC46A2, SLC47A2, SLC4A9, SLC5A11, SLC5A7, SLC5A8, SLC6A1, SLC6A5, SLC7A11, SLC7A14, SLC7A3, SLC7A7, SLC9A4, SLCO2A1, SLCO2B1, SLFN12L, SLIT3, SLITRK3, SMCP, SMIM10L2A, SNAI1, SNED1, SNX20, SNX31, SOD3, SOHLH2, SORCS2, SORCS3, SOST, SOX1, SOX17, SOX2, SOX21, SOX3, SP140, SPARC, SPATA31C1, SPATA31E1, SPATA31F1, SPATS1, SPDYC, SPEM2, SPHKAP, SPI1, SPIB, SPINK13, SPINK6, SPN, SPOCK2, SPON1, SPON2, SPTSSB, SPZ1, SRARP, SRD5A2, SRGN, SRRM4, SSC5D, SSPN, SSTR2, SSTR5, ST6GALNAC5, ST8SIA3, STAB1, STAP1, STARD13, STARD8, STON1-GTF2A1L, STPG3, STRC, STXBP5L, SULF1, SULT2A1, SUSD2, SUSD5, SVEP1, SYNDIG1L, SYNE1, SYNPO2, SYNPR, SYT13, TAC3, TAFA1, TAGAP, TAGLN, TARP, TASL, TBC1D3D, TBX10, TBX22, TBX5, TBXAS1, TCF21, TCL1B, TDO2, TDRD1, TDRD6, TEK, TENM3, TENT5C, TESPA1, TEX15, TEX26, TEX35, TFAP2D, TFEC, TGFB2, TGFB3, TGFBR2, TGM2, THBS1, THBS2, THEMIS2, THY1, TICAM2, TIE1, TIFAB, TIGIT, TIMD4, TIMP2, TIMP3, TIPE2, TLL1, TLR10, TLR4, TLR7, TLR8, TLX2, TM4SF18, TM4SF5, TM6SF1, TMEM119, TMEM130, TMEM150B, TMEM176A, TMEM176B, TMEM179, TMEM196, TMEM200A, TMEM204, TMEM207, TMEM236, TMEM238L, TMEM244, TMEM252, TMEM271, TMEM273, TMEM52B, TMIGD3, TNF, TNFAIP6, TNFRSF13B, TNFRSF17, TNFRSF1B, TNFRSF4, TNFRSF8, TNFRSF9, TNFSF13B, TNFSF14, TNFSF4, TNFSF8, TNN, TNS3, TNXB, TPSB2, TPSD1, TPTE, TRAF3IP3, TRAT1, TREM1, TREM2, TRHDE, TRIM49C, TRIM54, TRIM55, TRIM61, TRIM72, TRPM5, TRPV2, TSHR, TSPAN11, TSPAN4, TSPY1, TSPY10, TSPY2, TSPY3, TTC29, TTPA, TUNAR, TYROBP, UBASH3A, UGT1A1, UGT1A4, UGT1A5, UGT1A7, UGT1A8, UGT1A9, UGT2B10, UGT2B4, UNC5A, UNC5C, UNC5D, UPK1A, USH1C, UTS2, VASN, VAX1, VCAM1, VCAN, VEGFC, VEGFD, VEPH1, VGF, VGLL3, VIM, VSIG4, VSTM1, VSTM2B, VSTM2L, VSTM4, VWA5B2, WAS, WDFY4, WDR38, WFDC12, WIPF1, WNT2, XIRP1, XKR4, XKR7, XPNPEP2, ZBP1, ZBTB16, ZCCHC24, ZDHHC11, ZDHHC22, ZEB2, ZFPM2, ZIC3, ZNF366, ZNF385D, ZNF423, ZNF469, ZNF474, ZNF521, ZNF683, ZNF716, ZNF728, ZNF80, ZNF831, ZP4, ZPLD1, ZSCAN10

Column: mmc4.xlsx-Table_S4-Unnamed_1
Caption: Table S4. Data used to identify overlapped genes inputted in the LASSO regression model, related to Figure 2
Genes (1065): A2M, A4GALT, AAMP, AATF, ABCA3, ABCE1, ABHD11, ACLY, ACP2, ACP5, ACSL5, ACTA2, ACTB, ACTN1, ADA2, ADAM8, ADAMDEC1, ADAMTS2, ADGRE5, ADM, AEBP1, AFG3L2, AGBL5, AGER, AGR3, AIF1, AIFM1, AJUBA, AKAP1, ALDH2, ALDOA, ALDOC, ALOX5, ALOX5AP, ALPL, ALYREF, ANAPC7, ANGPTL2, ANKRD40, ANLN, ANTXR1, ANXA5, ANXA6, AOC3, AP2B1, API5, APOC1, APOE, APOL1, APOL2, APOL4, APOL6, AQP1, ARHGAP4, ARHGDIB, ARHGEF1, ARID5B, ARL4D, ARL6IP5, ARL6IP6, ARPC1B, ARPC2, ARRB2, ARRDC3, ARSA, ASAH1, ASCC2, ASPN, ATAD2, ATIC, ATP6V1B2, ATP8B1, ATXN7L3B, AURKA, AURKB, AXL, B2M, BATF, BCL2A1, BGN, BHLHE41, BMP1, BMP7, BOK, BPGM, BST2, BTG2, BTN3A1, BTN3A2, BUB1B, C11orf96, C1QA, C1QB, C1QC, C1QTNF1, C1R, C1S, C1orf116, C2, C2orf68, C3, C3AR1, C4BPA, C5AR1, C7, CA12, CALD1, CALHM6, CALU, CAPG, CAPN2, CAPRIN1, CASC3, CASK, CASP1, CASP4, CAST, CAT, CAV1, CAVIN1, CAVIN2, CAVIN3, CBX1, CBX2, CCDC80, CCDC86, CCL18, CCL2, CCL21, CCL5, CCN1, CCN2, CCNA2, CCNB1, CCNB2, CCT7, CD14, CD151, CD163, CD2, CD248, CD27, CD3D, CD3E, CD4, CD40, CD47, CD52, CD53, CD55, CD59, CD63, CD74, CD79A, CD81, CD83, CD93, CDC42SE2, CDC6, CDCA5, CDCA7, CDCA7L, CDH1, CDH11, CDH3, CDK1, CDK16, CDK2, CDKN1A, CDT1, CEBPZ, CEMIP, CENPA, CENPF, CENPU, CEP55, CERCAM, CERS4, CFD, CFH, CFI, CHCHD3, CHI3L1, CHPF, CHST11, CHST15, CHSY1, CIMAP1B, CITED2, CKAP2, CKAP5, CLDN7, CLEC11A, CLEC7A, CLIC3, CLIC4, CLMB, CLN6, CLU, CMTM3, CNDP2, CNN2, CNOT11, CNOT9, CNP, COASY, COL10A1, COL11A1, COL12A1, COL15A1, COL16A1, COL17A1, COL18A1, COL1A1, COL1A2, COL3A1, COL4A1, COL4A2, COL5A1, COL5A2, COL6A1, COL6A2, COL6A3, COL8A1, COL8A2, COPG2, CORO1A, COTL1, COXFA4L2, CPA3, CPQ, CPSF3, CPT1A, CPVL, CPXM1, CREB3L1, CREB3L2, CREBL2, CRISPLD2, CS, CSE1L, CSF1, CSF1R, CSRNP1, CSRP1, CST3, CST7, CTHRC1, CTSD, CTSE, CTSH, CTSK, CTSL, CTSO, CTSS, CTSZ, CXCL10, CXCL12, CXCL16, CXCL17, CXCL2, CXCL9, CXCR4, CYB5R1, CYBA, CYBB, CYBRD1, CYP1B1, CYP27A1, DAB2, DARS1, DCAF7, DCN, DDR1, DDX18, DDX21, DEK, DENR, DEPP1, DERL3, DHX9, DKC1, DKK3, DNAJC1, DNAJC3, DPT, DPYSL2, DRAM1, DSN1, DSP, DTX3L, DUSP1, DYNC2I2, DYNLL2, E2F1, EDEM1, EDIL3, EFEMP2, EFS, EFTUD2, EHD1, EHD2, EI24, EIF2AK1, EIF2S2, EIF3J, EIF5B, ELF3, ELK3, ELL2, ELN, EMD, EMILIN1, EMP3, ENC1, ENG, EPAS1, EPN3, ERAL1, ERAP1, ERAP2, ERP29, ETHE1, ETS1, EVI2B, EZH2, F13A1, F2R, FAM107B, FAM114A1, FAM174A, FAM20C, FANCE, FANCI, FANCL, FAS, FASTKD4, FBLIM1, FBLN1, FBLN2, FBN1, FBP1, FBXO32, FBXO6, FCER1G, FCGR2A, FCGR3A, FCGRT, FDFT1, FDXR, FEN1, FERMT3, FGL2, FKBP11, FMOD, FN1, FN3KRP, FNDC1, FOLR1, FOLR2, FOS, FOSB, FOXK2, FOXRED2, FPR3, FRAT2, FSTL1, FUCA1, FXYD5, FYB1, FZD1, FZD6, G3BP1, GADD45B, GALNT2, GAMT, GART, GAS6, GBP1, GBP2, GBP3, GBP4, GBP5, GEM, GGA2, GGCT, GIMAP4, GIMAP7, GLB1, GLIPR2, GMFG, GNA12, GNAI2, GNS, GOLM2, GPC1, GPR183, GPRC5A, GPSM3, GPX3, GSDMD, GSS, GSTA1, GSTK1, GSTP1, GTF3C2, GTF3C5, GZMA, GZMB, H1-0, H2AZ2, HAPLN3, HCST, HEG1, HERPUD1, HEXB, HJURP, HK2, HLA-A, HLA-B, HLA-C, HLA-DMA, HLA-DMB, HLA-DOA, HLA-DPA1, HLA-DPB1, HLA-DQA1, HLA-DQB1, HLA-DQB2, HLA-DRA, HLA-DRB1, HLA-DRB5, HLA-E, HLA-F, HMGB2, HNRNPA1, HNRNPAB, HNRNPU, HRAS, HSD17B11, HSP90AB1, HSPA9, HSPD1, HSPG2, HTATSF1, HTRA1, HTRA3, ICAM1, IDO1, IFI27, IFI35, IFI44, IFI6, IFIT3, IFITM1, IFITM2, IFITM3, IFT57, IGFBP4, IGFBP7, IGLL5, IL18, IL1R1, IL27RA, IL2RG, IL32, IL33, IL4I1, IL6ST, IL7R, IMMT, IMP4, INAFM2, INHBA, IPO5, IPO7, IQANK1, IRF1, IRF2, IRF6, IRF7, ISCU, ISG15, ISLR, ITGA5, ITGAV, ITGB1, ITGB2, ITGB5, ITGB6, ITM2A, ITPRID2, ITPRIP, JAK1, JCHAIN, JUND, KCMF1, KCTD12, KIAA0040, KIF11, KIF18B, KIF20A, KIRREL1, KLF10, KLF3, KLF5, KLF6, KLF9, KMT5A, KNSTRN, KPNA2, KPNB1, KRT19, KRT5, LAMA3, LAMB1, LAMB2, LAMC2, LANCL1, LAP3, LAPTM5, LBH, LBR, LCP1, LGALS1, LGALS3BP, LGALS9, LGMN, LHFPL6, LIN7C, LIPA, LITAF, LMNB1, LOX, LOXL1, LOXL2, LPAR3, LPCAT1, LPXN, LRATD1, LRG1, LRP1, LRPPRC, LRRC1, LRRC15, LRRC32, LSP1, LTA4H, LTB, LTBP1, LTBP2, LTF, LTV1, LUM, LXN, LY6E, LY96, LYZ, MACROH2A2, MAF, MAN1A1, MAN2B1, MAP4, MAP7, MAP7D1, MAPK6, MARCO, MARVELD1, MAT2B, MBNL2, MCAM, MCCC2, MCL1, MCM2, MCM3, MCM4, MCM6, MELK, METAP1, METAP2, MFAP1, MFAP2, MFAP4, MFGE8, MFSD2A, MGAT1, MGLL, MIS18A, MKI67, MMD, MMP1, MMP10, MMP11, MMP12, MMP13, MMP14, MMP2, MMP7, MNDA, MORC2, MOXD1, MPEG1, MRC1, MRC2, MRM2, MRPS9, MS4A4A, MS4A6A, MSH2, MSH6, MSN, MTIF2, MTMR1, MTX2, MUC1, MVP, MX1, MXRA5, MXRA8, MYADM, MYBL2, MYC, MYD88, MYH10, MYL9, MZB1, NAP1L1, NAPSA, NARS1, NAT10, NBL1, NCAPH, NCF2, NCF4, NDRG1, NECAP2, NEDD9, NEK6, NELFCD, NEMP1, NFKB2, NHERF2, NID1, NIFK, NINJ1, NKG7, NMT1, NNMT, NOL10, NOL11, NOLC1, NONO, NPC2, NR4A1, NRGN, NRP2, NSDHL, NT5DC2, NTN4, NUAK1, NUB1, NUDT15, NUDT8, NUFIP2, NUP153, NUP205, NUP210, NUP98, NUSAP1, NXN, NXPH4, OAS1, OAS2, OAS3, OLFM2, OLFML2B, OLFML3, OPTN, P2RY1, P3H3, P4HA2, PA2G4, PABIR2, PACSIN3, PALLD, PANX1, PAPSS2, PARD3, PARP1, PARP10, PARP12, PARP14, PARP9, PATL1, PBK, PCBP1, PCDH1, PCGF2, PCOLCE, PDCL3, PDGFA, PDGFB, PDGFRB, PDHX, PDLIM1, PDLIM7, PDPN, PDZK1IP1, PECAM1, PEDS1, PER1, PGAP2, PHLDA3, PIGR, PIM2, PITPNB, PKIG, PKP3, PKP4, PLA2G7, PLAAT4, PLAU, PLAUR, PLEK, PLEKHO2, PLIN2, PLK1, PLOD1, PLPP2, PLPP3, PLSCR1, PLVAP, PLXDC2, PLXND1, PMEPA1, PML, PMP22, PNCK, PNKD, PNPT1, PNRC1, PODN, PODXL, POLD2, POLR2D, POSTN, PPIC, PPM1G, PPME1, PPP1R18, PPP2R5D, PPP4R3B, PRAME, PRC1, PRELP, PRKCD, PRKDC, PRPF19, PRR15L, PRRX1, PRSS23, PRXL2A, PSAP, PSIP1, PSMB10, PSMB8, PSMB9, PSMC5, PSMD3, PSME1, PSME2, PSME4, PTAFR, PTGDS, PTHLH, PTK7, PTP4A3, PTPN11, PTPN6, PTPRC, PTTG1, PTTG1IP, PUM2, PUS7, PXDC1, PXDN, PYCARD, RAB20, RAB25, RAB31, RAB7B, RABAC1, RAC2, RACGAP1, RAD21, RAMP2, RANGAP1, RAP1A, RARRES2, RBBP7, RBM14, RBMX, RCN3, RENBP, RFC5, RFX5, RGCC, RGS1, RGS10, RGS16, RGS19, RGS5, RHBDD3, RHOA, RHOG, RIOK1, RIPOR1, RMI2, RNASE1, RNASE6, RNF187, RNF19A, RNF26, RPIA, RPL7L1, RRAD, RRM1, RRM2, RSU1, RTF1, RTL8A, RTP4, S100A4, SACK1B, SAMHD1, SAR1A, SARAF, SASH3, SCGB1A1, SCGB3A1, SCGB3A2, SCNN1B, SDC1, SDC3, SDC4, SDCBP, SDR16C5, SEC31A, SECTM1, SEL1L, SEL1L3, SELENBP1, SELPLG, SEMA3C, SEPTIN11, SERINC1, SERINC2, SERPINA1, SERPINB6, SERPINB9, SERPINE1, SERPINF1, SERPING1, SERPINH1, SESN3, SFRP2, SFRP4, SFTA2, SFTPA1, SFTPA2, SFTPB, SFTPC, SFTPD, SFXN3, SH3BGRL, SH3BGRL3, SH3BP1, SH3PXD2A, SH3PXD2B, SIPA1, SIRPA, SKA2, SLAMF7, SLAMF8, SLC15A3, SLC25A1, SLC29A1, SLC2A1, SLC34A2, SLC38A5, SLC39A14, SLC6A8, SLPI, SMAP2, SMARCD1, SMARCD2, SMC3, SMC4, SMIM14, SMIM3, SMPD1, SMYD5, SNRPA1, SNRPD3, SNX10, SNX2, SNX9, SOCS3, SOD2, SOX15, SPAG5, SPARC, SPATS2L, SPCS3, SPI1, SPINDOC, SPOCK2, SPON1, SREBF1, SRGN, SRP68, SRPX2, SRSF9, SSB, SSR4, SSRP1, ST6GAL1, ST6GALNAC2, ST6GALNAC4, STAG2, STAT1, STAT2, STING1, STK17B, STK26, STON2, STX12, SULF1, SULF2, SUPT16H, SUZ12, SYK, SYNPO, SYVN1, TAGLN, TAP1, TAP2, TAPBP, TAPBPL, TCIM, TCIRG1, TCN2, TENT5C, TEX261, TGFB1, TGFB3, TGFBI, TGFBR2, TGM2, TGS1, THBS1, THBS2, THEMIS2, THY1, TIMCC, TIMELESS, TIMP1, TIMP2, TM7SF2, TMBIM1, TMEM119, TMEM125, TMEM140, TMEM176A, TMEM176B, TMEM204, TMEM45A, TMEM97, TMPO, TNFAIP3, TNFAIP6, TNFRSF12A, TNFRSF14, TNFRSF1B, TNFSF12, TNIP1, TNS1, TNS3, TOP2A, TP53INP1, TPM1, TPM2, TPM4, TPP1, TPPP3, TPSAB1, TPSB2, TPST1, TRAM1, TREM2, TRIM21, TRIM22, TRIM8, TROAP, TRPV4, TSC22D3, TSEN54, TSPAN1, TSPAN3, TSPAN9, TTLL12, TTYH3, TUBG1, TUG1, TWF2, TXNDC11, TXNIP, TYMP, TYMS, TYROBP, TYSND1, UBA7, UBD, UBE2C, UBE2J1, UBE2L6, UBE2O, UBL3, UBL7, UBTD1, UBXN4, UCP2, UNC45A, UNC5B, UNC93B1, UNG, USP1, USP14, USP39, VAMP5, VASN, VCAN, VCL, VDR, VEZF1, VIM, VMA21, VSIG4, VSIR, VSNL1, VWF, WARS1, WBP1L, WDR43, WDR45B, WDR75, WNT7B, XPO5, ZFP36, ZFP36L2, ZNF217, ZNF503, ZNF703, ZWINT, ZYX
